Gene lists read by software from the paper's tables and supplementary files (Rummagene). Names were converted to human gene symbols, whatever the organism studied; row order is not kept.

Genes (22): APC, ATM, CDH1, CDH13, CDKN2B, CDX2, CHFR, CYP1B1, ESR1, HMGA1, HOXA1, LZTS1, MGMT, OPCML, PGR, PTEN, RASSF1, SLC6A20, SOCS4, SYK, TWIST1, VHL
Column: 1476-4598-6-70.nxml--HUGO_acronyma
Caption: Twenty-eight loci were chosen for evaluation (Table **1**)  Gene name and function of the 28 loci studiedAPCATMCDH1CDH13CDKN2A EX2CDKN2BCDX2CHFRCYP1B1ESR1HMGA1HOXA1LZTS1MGMTMT1A, MT2AOPCMLdPGRPTENRASSF1SFRP1, SFRP4, SFRP5SLC6A20SOCS4SYKTWIST1VHL

Paper: PMC2206053
